Source: Rummagene, which extracts columns of genes from supplementary tables. Genes are given as human symbols even where the study used another organism, and not in the table's order.

Genes (7): KIF12, MIA2, NDRG1, SEMA6A, SRC, TMEM121, UBA5
Column: oncotarget-08-85896.nxml--Unnamed_6
Caption: for this gene subset consisted of 36,728 connections involving 3757 unique transcripts. Of the 3**1**  Significant and suggestive (mediation P < 1E-05) cis-mediator analysis results from the PRCA susceptibility gene expression networkGeneSRCMIA2NDRG1TMEM121KIF12SEMA6AUBA5

Paper: PMC5689655
